Paper: PMC3035896
Gene lists read by software from the paper's tables and supplementary files (Rummagene). Names were converted to human gene symbols, whatever the organism studied; row order is not kept.

Column: cddis201064a.nxml--Name
Caption: Foster City, CA, USA. The primer sequences used in this study are listed in **Table 1**  Primer sequences used for cloning and qRT-PCREZH2FWDREVANXA1SMAD6METTL7AHMOX1TP53INP1CCND1FOXM1BCL2EIF5A2HELLSUTR FWDUTR REVEZH2 UTR REV miR-26a MUTEZH2 UTR FWD miR-98 MUT
Genes (11): TMT1A SMAD6 BCL2 HMOX1 TP53INP1 EIF5A2 HELLS CCND1 EZH2 FOXM1 ANXA1
